Paper: PMC5146815
Source: Rummagene, which extracts columns of genes from supplementary tables. Genes are given as human symbols even where the study used another organism, and not in the table's order.

Column: bsr036e426.nxml--Genes
Caption: an ABI 7900HT instrument (Applied Biosystems). The primers used for qRT-PCR are listed in **Table 1.**  Primers sequences for real time PCRCK19CD15TTF1S100A4NM23CD117MMP9CK20MCM3KI67CD44Vimentin
Genes (9): CD44, FUT4, KIT, KRT19, MCM3, MMP9, NME1, S100A4, TTF1
